Gene lists read by software from the paper's tables and supplementary files (Rummagene). Names were converted to human gene symbols, whatever the organism studied; row order is not kept.

Genes (20): AR AREG CDKN1A CEBPB CSF2 CTNNB1 EP400 ERBB2 FOXM1 IFNG IL6 IRF6 PLAT PTGER2 RABL6 SLC25A5 TBX2 TGFB1 TNF TP53
Column: v1.xml-Table_1-Upstream_Regulator

Paper: PMC7220832
